Gene lists read by software from the paper's tables and supplementary files (Rummagene). Names were converted to human gene symbols, whatever the organism studied; row order is not kept.

Genes (13): PDGFRA, PLP1, VIM, CSPG4, GALC, SORL1, APC, CNP, NES, ERBB4, ST8SIA1, MAG, OLIG2
Column: 10571_2022_1313_MOESM1_ESM.docx-3-Genes
Caption: Supplementary file1 (DOCX 653 kb)

Paper: PMC10287785
